Paper: PMC6403248 (part 5 of 5)
Source: Rummagene, which extracts columns of genes from supplementary tables. Genes are given as human symbols even where the study used another organism, and not in the table's order.

Column: 41467_2019_9028_MOESM8_ESM.xlsx-gene_sets-Unnamed_273
Caption: 19 M2, and 14 M3 patients relative to normal bone marrow cells (n = **5**)  Supplementary Data 5
Genes (14): MYO1G NOP14 PLD2 PRF1 SEC22B SORL1 SPRY1 SYNE1 THAP7 UBE2C VPS41 WFDC8 XAF1 ZNF606

Column: 41467_2019_9028_MOESM8_ESM.xlsx-gene_sets-Unnamed_274
Caption: 19 M2, and 14 M3 patients relative to normal bone marrow cells (n = **5**)  Supplementary Data 5
Genes (14): NAGA NPEPPS PLEKHG6 PRICKLE1 SEC62 SOX4 SSRP1 TBC1D4 THBS3 UHRF1 WDHD1 YIPF5 YPEL5 ZRSR2

Column: 41467_2019_9028_MOESM8_ESM.xlsx-gene_sets-Unnamed_275
Caption: 19 M2, and 14 M3 patients relative to normal bone marrow cells (n = **5**)  Supplementary Data 5
Genes (14): NAPA NPLOC4 PNO1 PRKCA SERPINB1 SPRY1 SVIP TCN2 TIMM23 UNG WDR3 ZBED6 ZC3HAV1 ZW10

Column: 41467_2019_9028_MOESM8_ESM.xlsx-gene_sets-Unnamed_276
Caption: 19 M2, and 14 M3 patients relative to normal bone marrow cells (n = **5**)  Supplementary Data 5
Genes (14): NASP NR4A3 POFUT2 PRMT2 SETD2 SPRY2 TAF9B TCP11L2 TLN2 UROD WDR35 ZBTB34 ZNF473 ZXDC

Column: 41467_2019_9028_MOESM8_ESM.xlsx-gene_sets-Unnamed_277
Caption: 19 M2, and 14 M3 patients relative to normal bone marrow cells (n = **5**)  Supplementary Data 5
Genes (12): NCAPG2 NR5A2 POLR2F PRODH SETDB2 SKIC8 SRP72 TAL1 TGM2 TLR6 USP1 ZC3H8

Column: 41467_2019_9028_MOESM8_ESM.xlsx-gene_sets-Unnamed_278
Caption: 19 M2, and 14 M3 patients relative to normal bone marrow cells (n = **5**)  Supplementary Data 5
Genes (12): NCF4 NSUN6 POM121C PSTPIP1 SF3B1 STAG1 TBC1D8 THBS1 TM4SF1 WDR54 WDR76 ZEB2

Column: 41467_2019_9028_MOESM8_ESM.xlsx-gene_sets-Unnamed_279
Caption: 19 M2, and 14 M3 patients relative to normal bone marrow cells (n = **5**)  Supplementary Data 5
Genes (12): GET1 NDUFV1 NUDT5 POMT2 PTBP3 SH2D1A STIM1 TCF19 THY1 TMC7 ZFYVE26 ZMYND8

Column: 41467_2019_9028_MOESM8_ESM.xlsx-gene_sets-Unnamed_280
Caption: 19 M2, and 14 M3 patients relative to normal bone marrow cells (n = **5**)  Supplementary Data 5
Genes (12): NELFCD NUFIP2 POP1 PTCH1 SLC15A2 STMN1 TCF4 TMEM140 TMEM154 YAE1 ZNF146 ZWILCH

Column: 41467_2019_9028_MOESM8_ESM.xlsx-gene_sets-Unnamed_281
Caption: 19 M2, and 14 M3 patients relative to normal bone marrow cells (n = **5**)  Supplementary Data 5
Genes (12): NHP2 NUP155 POU2AF1 PTPN22 SLC33A1 STOM TGFBI TMEM158 TMEM183A ZDHHC4 ZNF175 ZWINT

Column: 41467_2019_9028_MOESM8_ESM.xlsx-gene_sets-Unnamed_282
Caption: 19 M2, and 14 M3 patients relative to normal bone marrow cells (n = **5**)  Supplementary Data 5
Genes (11): NIT2 NUP214 PRDM2 PTPRJ SLC35E2B STX12 TIMELESS TMEM64 TNIK ZNF182 ZNF770

Column: 41467_2019_9028_MOESM8_ESM.xlsx-gene_sets-Unnamed_283
Caption: 19 M2, and 14 M3 patients relative to normal bone marrow cells (n = **5**)  Supplementary Data 5
Genes (11): NKIRAS2 NUP88 POLR1H PRKCE PXK SLC35F5 SUMO3 TIPIN TMEM71 TNPO2 ZNF189

Column: 41467_2019_9028_MOESM8_ESM.xlsx-gene_sets-Unnamed_284
Caption: 19 M2, and 14 M3 patients relative to normal bone marrow cells (n = **5**)  Supplementary Data 5
Genes (10): NONO NUSAP1 PRNP QSOX1 SLFN5 SUN2 TJP2 TNFAIP3 TPSAB1 ZNF226

Column: 41467_2019_9028_MOESM8_ESM.xlsx-gene_sets-Unnamed_285
Caption: 19 M2, and 14 M3 patients relative to normal bone marrow cells (n = **5**)  Supplementary Data 5
Genes (10): NPEPL1 OSBPL9 PRODH RAB27A SMC3 SWAP70 TMC8 TNS1 TPSB2 ZNF23

Column: 41467_2019_9028_MOESM8_ESM.xlsx-gene_sets-Unnamed_286
Caption: 19 M2, and 14 M3 patients relative to normal bone marrow cells (n = **5**)  Supplementary Data 5
Genes (10): NRBP1 OTULIN PRPF31 RAB40C SMG1 TAX1BP1 TMEM106C TOB1 TRADD ZNF260

Column: 41467_2019_9028_MOESM8_ESM.xlsx-gene_sets-Unnamed_287
Caption: 19 M2, and 14 M3 patients relative to normal bone marrow cells (n = **5**)  Supplementary Data 5
Genes (10): NUCKS1 P2RY14 PRRC2A RAB5B SMURF2 TBCC TMEM14A TP53INP2 TRIM26 ZNF280B

Column: 41467_2019_9028_MOESM8_ESM.xlsx-gene_sets-Unnamed_288
Caption: 19 M2, and 14 M3 patients relative to normal bone marrow cells (n = **5**)  Supplementary Data 5
Genes (10): NUDT21 PABPN1 PGAP4 PRSS22 RAB7B SNAP23 TBL1XR1 TPH1 TRIM38 ZNF322

Column: 41467_2019_9028_MOESM8_ESM.xlsx-gene_sets-Unnamed_289
Caption: 19 M2, and 14 M3 patients relative to normal bone marrow cells (n = **5**)  Supplementary Data 5
Genes (10): NUP188 PAN3 PSD RALA SNX27 TCF4 TMEM97 TPSAB1 TTLL5 ZNF397

Column: 41467_2019_9028_MOESM8_ESM.xlsx-gene_sets-Unnamed_290
Caption: 19 M2, and 14 M3 patients relative to normal bone marrow cells (n = **5**)  Supplementary Data 5
Genes (9): NUP210 PARP6 PSMC2 RALGAPA2 SP110 TFE3 TNFRSF21 TPSB2 TUBB6

Column: 41467_2019_9028_MOESM8_ESM.xlsx-gene_sets-Unnamed_291
Caption: 19 M2, and 14 M3 patients relative to normal bone marrow cells (n = **5**)  Supplementary Data 5
Genes (9): AFG2B OAZ2 PCYT1A PTGER2 RALGPS2 TGIF1 TNFSF4 TREML2 TULP3

Column: 41467_2019_9028_MOESM8_ESM.xlsx-gene_sets-Unnamed_292
Caption: 19 M2, and 14 M3 patients relative to normal bone marrow cells (n = **5**)  Supplementary Data 5
Genes (9): ODF2 PDE3B PTGER4 RAP2A SPN TK1 TNS3 TSC22D3 TWF2

Column: 41467_2019_9028_MOESM8_ESM.xlsx-gene_sets-Unnamed_293
Caption: 19 M2, and 14 M3 patients relative to normal bone marrow cells (n = **5**)  Supplementary Data 5
Genes (9): OPA1 PDGFC PTPN2 RAP2B SREK1 TLE4 TOP2A TTC39B UBXN1

Column: 41467_2019_9028_MOESM8_ESM.xlsx-gene_sets-Unnamed_294
Caption: 19 M2, and 14 M3 patients relative to normal bone marrow cells (n = **5**)  Supplementary Data 5
Genes (9): OSTC PDK1 PTPRE RASSF4 SRSF7 TM9SF2 TPD52 TXNIP UCKL1

Column: 41467_2019_9028_MOESM8_ESM.xlsx-gene_sets-Unnamed_295
Caption: 19 M2, and 14 M3 patients relative to normal bone marrow cells (n = **5**)  Supplementary Data 5
Genes (9): P2RX1 PDLIM1 PYY RBL2 ST6GAL1 TMED10 TRPS1 UBE2E2 USP5

Column: 41467_2019_9028_MOESM8_ESM.xlsx-gene_sets-Unnamed_296
Caption: 19 M2, and 14 M3 patients relative to normal bone marrow cells (n = **5**)  Supplementary Data 5
Genes (9): P2RX4 PDPR RAB3GAP1 RBM14 ST8SIA4 TMEM106B TTC27 UPP1 VIL1

Column: 41467_2019_9028_MOESM8_ESM.xlsx-gene_sets-Unnamed_297
Caption: 19 M2, and 14 M3 patients relative to normal bone marrow cells (n = **5**)  Supplementary Data 5
Genes (9): PATL1 PDSS1 RAB4A RBMS1 STAM2 TMEM135 TUSC1 USP54 VWF

Column: 41467_2019_9028_MOESM8_ESM.xlsx-gene_sets-Unnamed_298
Caption: 19 M2, and 14 M3 patients relative to normal bone marrow cells (n = **5**)  Supplementary Data 5
Genes (9): PCDH9 PELI1 RAB5A RCAN3 STK3 TNFAIP3 UHRF1 UVSSA WDR19

Column: 41467_2019_9028_MOESM8_ESM.xlsx-gene_sets-Unnamed_299
Caption: 19 M2, and 14 M3 patients relative to normal bone marrow cells (n = **5**)  Supplementary Data 5
Genes (9): PDZD8 PFDN1 RASGRP2 RCBTB2 STX17 TNIP1 UNG VAMP4 WDR37

Column: 41467_2019_9028_MOESM8_ESM.xlsx-gene_sets-Unnamed_300
Caption: 19 M2, and 14 M3 patients relative to normal bone marrow cells (n = **5**)  Supplementary Data 5
Genes (9): PELI1 PHACTR2 RBFOX2 REEP5 SUGT1 TOB1 USP1 VOPP1 WDR55

Column: 41467_2019_9028_MOESM8_ESM.xlsx-gene_sets-Unnamed_301
Caption: 19 M2, and 14 M3 patients relative to normal bone marrow cells (n = **5**)  Supplementary Data 5
Genes (9): PES1 PHACTR4 RECQL RETN SUPT16H TPST2 VAV3 VSIG10 WDR5B

Column: 41467_2019_9028_MOESM8_ESM.xlsx-gene_sets-Unnamed_302
Caption: 19 M2, and 14 M3 patients relative to normal bone marrow cells (n = **5**)  Supplementary Data 5
Genes (9): PEX16 PHF21A RECQL5 REV3L SUZ12 TPT1 VEZF1 VTI1A WDR77

Column: 41467_2019_9028_MOESM8_ESM.xlsx-gene_sets-Unnamed_303
Caption: 19 M2, and 14 M3 patients relative to normal bone marrow cells (n = **5**)  Supplementary Data 5
Genes (9): PFKM PHF3 RGL1 RGS18 TAF15 TRMT5 VRK1 WNT10B XDH

Column: 41467_2019_9028_MOESM8_ESM.xlsx-gene_sets-Unnamed_304
Caption: 19 M2, and 14 M3 patients relative to normal bone marrow cells (n = **5**)  Supplementary Data 5
Genes (9): PGD PHIP RHOBTB3 RIMS1 TAF1A TSC22D1 WNT6 XRCC5 YPEL5

Column: 41467_2019_9028_MOESM8_ESM.xlsx-gene_sets-Unnamed_305
Caption: 19 M2, and 14 M3 patients relative to normal bone marrow cells (n = **5**)  Supplementary Data 5
Genes (9): PGM2 PI4KA RIMS2 RNASET2 TATDN3 TSC22D3 WRN ZBED3 ZBTB16

Column: 41467_2019_9028_MOESM8_ESM.xlsx-gene_sets-Unnamed_306
Caption: 19 M2, and 14 M3 patients relative to normal bone marrow cells (n = **5**)  Supplementary Data 5
Genes (9): FYRD1 PGRMC1 PIAS2 RNASE6 RNF146 TSPAN13 WSB1 ZC3H6 ZC4H2

Column: 41467_2019_9028_MOESM8_ESM.xlsx-gene_sets-Unnamed_307
Caption: 19 M2, and 14 M3 patients relative to normal bone marrow cells (n = **5**)  Supplementary Data 5
Genes (9): PHB1 PIEZO2 RNF146 RNF149 TDRD3 TSPYL1 YBX2 ZFAND5 ZMIZ1

Column: 41467_2019_9028_MOESM8_ESM.xlsx-gene_sets-Unnamed_308
Caption: 19 M2, and 14 M3 patients relative to normal bone marrow cells (n = **5**)  Supplementary Data 5
Genes (9): PHF10 PIK3CA RNF166 RNF19B TEFM TTC3 YME1L1 ZFYVE27 ZNF354C

Column: 41467_2019_9028_MOESM8_ESM.xlsx-gene_sets-Unnamed_309
Caption: 19 M2, and 14 M3 patients relative to normal bone marrow cells (n = **5**)  Supplementary Data 5
Genes (9): PIGU PIK3R1 RNH1 RNPEPL1 TERF1 TUBA1A ZBTB20 ZMAT3 ZNF704

Column: 41467_2019_9028_MOESM8_ESM.xlsx-gene_sets-Unnamed_310
Caption: 19 M2, and 14 M3 patients relative to normal bone marrow cells (n = **5**)  Supplementary Data 5
Genes (8): PIH1D1 PIKFYVE ROR1 RPS6KA2 TFAM TXNIP ZFX ZNF827

Column: 41467_2019_9028_MOESM8_ESM.xlsx-gene_sets-Unnamed_311
Caption: 19 M2, and 14 M3 patients relative to normal bone marrow cells (n = **5**)  Supplementary Data 5
Genes (8): PITPNA PKD2 RPS4Y1 RREB1 TGDS UBC ZKSCAN5 ZWILCH

Column: 41467_2019_9028_MOESM8_ESM.xlsx-gene_sets-Unnamed_312
Caption: 19 M2, and 14 M3 patients relative to normal bone marrow cells (n = **5**)  Supplementary Data 5
Genes (8): PJA2 PLCB1 RRAD RSRC1 THOC2 UBE2J1 ZMIZ2 ZWINT

Column: 41467_2019_9028_MOESM8_ESM.xlsx-gene_sets-Unnamed_313
Caption: 19 M2, and 14 M3 patients relative to normal bone marrow cells (n = **5**)  Supplementary Data 5
Genes (7): PKIG PLEK RRP7A RTN4R TM2D1 UBE2Q1 ZNF236

Column: 41467_2019_9028_MOESM8_ESM.xlsx-gene_sets-Unnamed_314
Caption: 19 M2, and 14 M3 patients relative to normal bone marrow cells (n = **5**)  Supplementary Data 5
Genes (7): PLEKHJ1 PLEKHM3 RTF2 RUFY3 TMA16 UBXN2B ZNF669

Column: 41467_2019_9028_MOESM8_ESM.xlsx-gene_sets-Unnamed_315
Caption: 19 M2, and 14 M3 patients relative to normal bone marrow cells (n = **5**)  Supplementary Data 5
Genes (6): PLIN2 PMPCA S100A1 S100A11 TMEM129 USP1

Column: 41467_2019_9028_MOESM8_ESM.xlsx-gene_sets-Unnamed_316
Caption: 19 M2, and 14 M3 patients relative to normal bone marrow cells (n = **5**)  Supplementary Data 5
Genes (6): PLP2 PNKP S100B SAA1 TMEM154 USP7

Column: 41467_2019_9028_MOESM8_ESM.xlsx-gene_sets-Unnamed_317
Caption: 19 M2, and 14 M3 patients relative to normal bone marrow cells (n = **5**)  Supplementary Data 5
Genes (6): PNPLA6 POLA1 SAMHD1 SAP30 TMEM192 VWA8

Column: 41467_2019_9028_MOESM8_ESM.xlsx-gene_sets-Unnamed_318
Caption: 19 M2, and 14 M3 patients relative to normal bone marrow cells (n = **5**)  Supplementary Data 5
Genes (6): NTAQ1 PNPO POLR2A SATB1 SEL1L TMTC3

Column: 41467_2019_9028_MOESM8_ESM.xlsx-gene_sets-Unnamed_319
Caption: 19 M2, and 14 M3 patients relative to normal bone marrow cells (n = **5**)  Supplementary Data 5
Genes (6): POLA2 PPIP5K2 SBF1 SEMA4A TNFRSF1A XPA

Column: 41467_2019_9028_MOESM8_ESM.xlsx-gene_sets-Unnamed_320
Caption: 19 M2, and 14 M3 patients relative to normal bone marrow cells (n = **5**)  Supplementary Data 5
Genes (6): POLDIP2 PPM1A SC5D SERINC5 TNFSF13B YPEL5

Column: 41467_2019_9028_MOESM8_ESM.xlsx-gene_sets-Unnamed_321
Caption: 19 M2, and 14 M3 patients relative to normal bone marrow cells (n = **5**)  Supplementary Data 5
Genes (6): POLE3 PPP1R12A SCAI SERPINA1 TOP1 YRDC

Column: 41467_2019_9028_MOESM8_ESM.xlsx-gene_sets-Unnamed_322
Caption: 19 M2, and 14 M3 patients relative to normal bone marrow cells (n = **5**)  Supplementary Data 5
Genes (6): PPM1G PRC1 SCAPER SERPING1 TPR YWHAZ

Column: 41467_2019_9028_MOESM8_ESM.xlsx-gene_sets-Unnamed_323
Caption: 19 M2, and 14 M3 patients relative to normal bone marrow cells (n = **5**)  Supplementary Data 5
Genes (6): PPM1H PRKCB SDHB SH3KBP1 TRIM13 ZFAND5

Column: 41467_2019_9028_MOESM8_ESM.xlsx-gene_sets-Unnamed_324
Caption: 19 M2, and 14 M3 patients relative to normal bone marrow cells (n = **5**)  Supplementary Data 5
Genes (6): PPP3CB PRKRA SEL1L3 SIX3 TRIM5 ZFP36L2

Column: 41467_2019_9028_MOESM8_ESM.xlsx-gene_sets-Unnamed_325
Caption: 19 M2, and 14 M3 patients relative to normal bone marrow cells (n = **5**)  Supplementary Data 5
Genes (6): PPP3CC PRPF3 SELL SLC16A7 TRIP11 ZMIZ2

Column: 41467_2019_9028_MOESM8_ESM.xlsx-gene_sets-Unnamed_326
Caption: 19 M2, and 14 M3 patients relative to normal bone marrow cells (n = **5**)  Supplementary Data 5
Genes (5): PPP4C PRPF38A SENP3 SLC1A4 TRMT13

Column: 41467_2019_9028_MOESM8_ESM.xlsx-gene_sets-Unnamed_327
Caption: 19 M2, and 14 M3 patients relative to normal bone marrow cells (n = **5**)  Supplementary Data 5
Genes (5): PQBP1 PRPF4 SENP5 SLC24A3 TRMT1L

Column: 41467_2019_9028_MOESM8_ESM.xlsx-gene_sets-Unnamed_328
Caption: 19 M2, and 14 M3 patients relative to normal bone marrow cells (n = **5**)  Supplementary Data 5
Genes (5): PRCC PRPS1 SERPINB3 SLC25A29 TSEN54

Column: 41467_2019_9028_MOESM8_ESM.xlsx-gene_sets-Unnamed_329
Caption: 19 M2, and 14 M3 patients relative to normal bone marrow cells (n = **5**)  Supplementary Data 5
Genes (5): PRDX1 PRRC2C SERPINB4 SLC25A37 TSPAN31

Column: 41467_2019_9028_MOESM8_ESM.xlsx-gene_sets-Unnamed_330
Caption: 19 M2, and 14 M3 patients relative to normal bone marrow cells (n = **5**)  Supplementary Data 5
Genes (5): PRKAB1 PSME4 SGSM3 SLC26A2 TSPAN5

Column: 41467_2019_9028_MOESM8_ESM.xlsx-gene_sets-Unnamed_331
Caption: 19 M2, and 14 M3 patients relative to normal bone marrow cells (n = **5**)  Supplementary Data 5
Genes (5): PRKCSH PSTPIP2 SH2D1A SLC27A3 TTC14

Column: 41467_2019_9028_MOESM8_ESM.xlsx-gene_sets-Unnamed_332
Caption: 19 M2, and 14 M3 patients relative to normal bone marrow cells (n = **5**)  Supplementary Data 5
Genes (5): PRKD2 PTGR1 SIPA1L1 SLC2A3 TTC3

Column: 41467_2019_9028_MOESM8_ESM.xlsx-gene_sets-Unnamed_333
Caption: 19 M2, and 14 M3 patients relative to normal bone marrow cells (n = **5**)  Supplementary Data 5
Genes (5): PRKDC PTGR2 SLC12A6 SLC31A2 TXNDC15

Column: 41467_2019_9028_MOESM8_ESM.xlsx-gene_sets-Unnamed_334
Caption: 19 M2, and 14 M3 patients relative to normal bone marrow cells (n = **5**)  Supplementary Data 5
Genes (5): PRMT2 PTPRM SLC12A9 SLC35H1 UBE2Q2

Column: 41467_2019_9028_MOESM8_ESM.xlsx-gene_sets-Unnamed_335
Caption: 19 M2, and 14 M3 patients relative to normal bone marrow cells (n = **5**)  Supplementary Data 5
Genes (5): PRMT5 PTS SLC14A1 SLC39A11 UBE2W

Column: 41467_2019_9028_MOESM8_ESM.xlsx-gene_sets-Unnamed_336
Caption: 19 M2, and 14 M3 patients relative to normal bone marrow cells (n = **5**)  Supplementary Data 5
Genes (5): PRNP QPCT SLC14A2 SLC7A5 UBR5

Column: 41467_2019_9028_MOESM8_ESM.xlsx-gene_sets-Unnamed_337
Caption: 19 M2, and 14 M3 patients relative to normal bone marrow cells (n = **5**)  Supplementary Data 5
Genes (5): PRPF38A R3HDM1 SLC1A4 SLCO3A1 UBXN4

Column: 41467_2019_9028_MOESM8_ESM.xlsx-gene_sets-Unnamed_338
Caption: 19 M2, and 14 M3 patients relative to normal bone marrow cells (n = **5**)  Supplementary Data 5
Genes (5): PRRC2A RAB2B SLC25A37 SLITRK4 UFL1

Column: 41467_2019_9028_MOESM8_ESM.xlsx-gene_sets-Unnamed_339
Caption: 19 M2, and 14 M3 patients relative to normal bone marrow cells (n = **5**)  Supplementary Data 5
Genes (5): PSAP RABGAP1 SLC8B1 SMC5 UNC50

Column: 41467_2019_9028_MOESM8_ESM.xlsx-gene_sets-Unnamed_340
Caption: 19 M2, and 14 M3 patients relative to normal bone marrow cells (n = **5**)  Supplementary Data 5
Genes (5): PSMA1 RAD18 SMIM14 SMOX UPF2

Column: 41467_2019_9028_MOESM8_ESM.xlsx-gene_sets-Unnamed_341
Caption: 19 M2, and 14 M3 patients relative to normal bone marrow cells (n = **5**)  Supplementary Data 5
Genes (5): PSMA2 RAD50 SMYD2 SNRPA1 USP10

Column: 41467_2019_9028_MOESM8_ESM.xlsx-gene_sets-Unnamed_342
Caption: 19 M2, and 14 M3 patients relative to normal bone marrow cells (n = **5**)  Supplementary Data 5
Genes (5): PSMC3 RAD51B SNAP23 SNX1 USP25

Column: 41467_2019_9028_MOESM8_ESM.xlsx-gene_sets-Unnamed_343
Caption: 19 M2, and 14 M3 patients relative to normal bone marrow cells (n = **5**)  Supplementary Data 5
Genes (5): PSMD10 RAPGEF6 SNX18 SOX2 USP27X

Column: 41467_2019_9028_MOESM8_ESM.xlsx-gene_sets-Unnamed_344
Caption: 19 M2, and 14 M3 patients relative to normal bone marrow cells (n = **5**)  Supplementary Data 5
Genes (5): PSMD13 RBBP6 SORL1 SPIDR USP48

Column: 41467_2019_9028_MOESM8_ESM.xlsx-gene_sets-Unnamed_345
Caption: 19 M2, and 14 M3 patients relative to normal bone marrow cells (n = **5**)  Supplementary Data 5
Genes (5): PSMD3 RBM14 SPIN4 SPOCK3 USP53

Column: 41467_2019_9028_MOESM8_ESM.xlsx-gene_sets-Unnamed_347
Caption: 19 M2, and 14 M3 patients relative to normal bone marrow cells (n = **5**)  Supplementary Data 5
Genes (5): PSME3 RBM8A SPPL2A SPSB1 UTP23

Column: 41467_2019_9028_MOESM8_ESM.xlsx-gene_sets-Unnamed_348
Caption: 19 M2, and 14 M3 patients relative to normal bone marrow cells (n = **5**)  Supplementary Data 5
Genes (5): PSMF1 RC3H1 SRP19 ST3GAL5 VPS13B

Column: 41467_2019_9028_MOESM8_ESM.xlsx-gene_sets-Unnamed_349
Caption: 19 M2, and 14 M3 patients relative to normal bone marrow cells (n = **5**)  Supplementary Data 5
Genes (5): PTBP1 RECQL SRRT ST3GAL6 VPS33A

Column: 41467_2019_9028_MOESM8_ESM.xlsx-gene_sets-Unnamed_350
Caption: 19 M2, and 14 M3 patients relative to normal bone marrow cells (n = **5**)  Supplementary Data 5
Genes (5): PTGES3L RFC1 ST3GAL1 ST8SIA4 VPS41

Column: 41467_2019_9028_MOESM8_ESM.xlsx-gene_sets-Unnamed_351
Caption: 19 M2, and 14 M3 patients relative to normal bone marrow cells (n = **5**)  Supplementary Data 5
Genes (5): QRICH1 RGS1 STAB1 STOML1 VPS53

Column: 41467_2019_9028_MOESM8_ESM.xlsx-gene_sets-Unnamed_352
Caption: 19 M2, and 14 M3 patients relative to normal bone marrow cells (n = **5**)  Supplementary Data 5
Genes (5): QRSL1 RGS2 STAM2 STRA6 VPS54

Column: 41467_2019_9028_MOESM8_ESM.xlsx-gene_sets-Unnamed_353
Caption: 19 M2, and 14 M3 patients relative to normal bone marrow cells (n = **5**)  Supplementary Data 5
Genes (5): QTRT1 RIMKLB STAR STUB1 VPS8

Column: 41467_2019_9028_MOESM8_ESM.xlsx-gene_sets-Unnamed_354
Caption: 19 M2, and 14 M3 patients relative to normal bone marrow cells (n = **5**)  Supplementary Data 5
Genes (5): R3HDM4 RIOK3 STK4 SUCLA2 VWA3A

Column: 41467_2019_9028_MOESM8_ESM.xlsx-gene_sets-Unnamed_355
Caption: 19 M2, and 14 M3 patients relative to normal bone marrow cells (n = **5**)  Supplementary Data 5
Genes (5): RAB11A RNF168 STX16 TBC1D1 WDR36

Column: 41467_2019_9028_MOESM8_ESM.xlsx-gene_sets-Unnamed_356
Caption: 19 M2, and 14 M3 patients relative to normal bone marrow cells (n = **5**)  Supplementary Data 5
Genes (5): RAB21 RNF213 STX6 TBC1D9B WNK1

Column: 41467_2019_9028_MOESM8_ESM.xlsx-gene_sets-Unnamed_357
Caption: 19 M2, and 14 M3 patients relative to normal bone marrow cells (n = **5**)  Supplementary Data 5
Genes (5): RAD51AP1 RNF214 STXBP1 TBX5 XAF1

Column: 41467_2019_9028_MOESM8_ESM.xlsx-gene_sets-Unnamed_358
Caption: 19 M2, and 14 M3 patients relative to normal bone marrow cells (n = **5**)  Supplementary Data 5
Genes (5): RALY RNFT1 STXBP5 TFEC XIAP

Column: 41467_2019_9028_MOESM8_ESM.xlsx-gene_sets-Unnamed_359
Caption: 19 M2, and 14 M3 patients relative to normal bone marrow cells (n = **5**)  Supplementary Data 5
Genes (5): RAPGEF1 ROCK1 SURF4 THAP4 YAE1

Column: 41467_2019_9028_MOESM8_ESM.xlsx-gene_sets-Unnamed_360
Caption: 19 M2, and 14 M3 patients relative to normal bone marrow cells (n = **5**)  Supplementary Data 5
Genes (5): RAPGEF2 ROCK2 TBC1D2B THOC5 YIPF5

Column: 41467_2019_9028_MOESM8_ESM.xlsx-gene_sets-Unnamed_361
Caption: 19 M2, and 14 M3 patients relative to normal bone marrow cells (n = **5**)  Supplementary Data 5
Genes (5): RASGRP2 RPP30 TBL1X THRB YLPM1

Column: 41467_2019_9028_MOESM8_ESM.xlsx-gene_sets-Unnamed_362
Caption: 19 M2, and 14 M3 patients relative to normal bone marrow cells (n = **5**)  Supplementary Data 5
Genes (5): RBBP4 RRP1B TCN2 TIAM1 YTHDC2

Column: 41467_2019_9028_MOESM8_ESM.xlsx-gene_sets-Unnamed_363
Caption: 19 M2, and 14 M3 patients relative to normal bone marrow cells (n = **5**)  Supplementary Data 5
Genes (5): PTGR3 RBM15B RSF1 TDRD9 TIMM44

Column: 41467_2019_9028_MOESM8_ESM.xlsx-gene_sets-Unnamed_364
Caption: 19 M2, and 14 M3 patients relative to normal bone marrow cells (n = **5**)  Supplementary Data 5
Genes (5): RBM4 RTF1 TGIF1 TINAGL1 ZBED6

Column: 41467_2019_9028_MOESM8_ESM.xlsx-gene_sets-Unnamed_365
Caption: 19 M2, and 14 M3 patients relative to normal bone marrow cells (n = **5**)  Supplementary Data 5
Genes (5): RHBDD1 RUFY2 TICAM2 TLE1 ZC3H11A

Column: 41467_2019_9028_MOESM8_ESM.xlsx-gene_sets-Unnamed_366
Caption: 19 M2, and 14 M3 patients relative to normal bone marrow cells (n = **5**)  Supplementary Data 5
Genes (5): RHEB RUNX1 TIMP1 TLE4 ZC3H6

Column: 41467_2019_9028_MOESM8_ESM.xlsx-gene_sets-Unnamed_367
Caption: 19 M2, and 14 M3 patients relative to normal bone marrow cells (n = **5**)  Supplementary Data 5
Genes (5): RHOT2 RWDD4 TIMP2 TMEM135 ZC3H8

Column: 41467_2019_9028_MOESM8_ESM.xlsx-gene_sets-Unnamed_368
Caption: 19 M2, and 14 M3 patients relative to normal bone marrow cells (n = **5**)  Supplementary Data 5
Genes (5): RNASEH2B S100A10 TLR2 TMEM259 TUT7

Column: 41467_2019_9028_MOESM8_ESM.xlsx-gene_sets-Unnamed_369
Caption: 19 M2, and 14 M3 patients relative to normal bone marrow cells (n = **5**)  Supplementary Data 5
Genes (5): RNPEP S100A11 TM6SF1 TMPO ZDHHC17

Column: 41467_2019_9028_MOESM8_ESM.xlsx-gene_sets-Unnamed_370
Caption: 19 M2, and 14 M3 patients relative to normal bone marrow cells (n = **5**)  Supplementary Data 5
Genes (5): RPA1 S100Z SLC9D1 TNFSF18 ZDHHC21

Column: 41467_2019_9028_MOESM8_ESM.xlsx-gene_sets-Unnamed_371
Caption: 19 M2, and 14 M3 patients relative to normal bone marrow cells (n = **5**)  Supplementary Data 5
Genes (5): RRM1 SAFB TMED8 TNK1 ZEB2

Column: 41467_2019_9028_MOESM8_ESM.xlsx-gene_sets-Unnamed_372
Caption: 19 M2, and 14 M3 patients relative to normal bone marrow cells (n = **5**)  Supplementary Data 5
Genes (5): RTF2 SAMD8 TMEM106A TOB1 ZFAND6

Column: 41467_2019_9028_MOESM8_ESM.xlsx-gene_sets-Unnamed_373
Caption: 19 M2, and 14 M3 patients relative to normal bone marrow cells (n = **5**)  Supplementary Data 5
Genes (5): SAFB SAR1B TMEM154 TPMT ZFP36L2

Column: 41467_2019_9028_MOESM8_ESM.xlsx-gene_sets-Unnamed_374
Caption: 19 M2, and 14 M3 patients relative to normal bone marrow cells (n = **5**)  Supplementary Data 5
Genes (5): CDC50A SAMM50 SAT1 TPSAB1 ZFYVE26

Column: 41467_2019_9028_MOESM8_ESM.xlsx-gene_sets-Unnamed_375
Caption: 19 M2, and 14 M3 patients relative to normal bone marrow cells (n = **5**)  Supplementary Data 5
Genes (5): SAP30BP SCAPER TMEM87A TPSB2 ZMYM6

Column: 41467_2019_9028_MOESM8_ESM.xlsx-gene_sets-Unnamed_377
Caption: 19 M2, and 14 M3 patients relative to normal bone marrow cells (n = **5**)  Supplementary Data 5
Genes (5): SART1 SCMH1 TNF TRAPPC9 ZNF189

Column: 41467_2019_9028_MOESM8_ESM.xlsx-gene_sets-Unnamed_378
Caption: 19 M2, and 14 M3 patients relative to normal bone marrow cells (n = **5**)  Supplementary Data 5
Genes (5): SCAMP2 SEC61A2 TNFRSF10A TRIB1 ZNF260

Column: 41467_2019_9028_MOESM8_ESM.xlsx-gene_sets-Unnamed_379
Caption: 19 M2, and 14 M3 patients relative to normal bone marrow cells (n = **5**)  Supplementary Data 5
Genes (5): SDF2L1 SEPSECS TNFRSF4 TRIM28 ZNF280D

Column: 41467_2019_9028_MOESM8_ESM.xlsx-gene_sets-Unnamed_381
Caption: 19 M2, and 14 M3 patients relative to normal bone marrow cells (n = **5**)  Supplementary Data 5
Genes (5): SDHA SETD2 TPCN2 TRIO ZNF445

Column: 41467_2019_9028_MOESM8_ESM.xlsx-gene_sets-Unnamed_382
Caption: 19 M2, and 14 M3 patients relative to normal bone marrow cells (n = **5**)  Supplementary Data 5
Genes (5): RO60 SDHC SETD5 TPP1 ZNF558

Column: 41467_2019_9028_MOESM8_ESM.xlsx-gene_sets-Unnamed_383
Caption: 19 M2, and 14 M3 patients relative to normal bone marrow cells (n = **5**)  Supplementary Data 5
Genes (5): SENP2 SFXN1 TRERF1 TSHB ZNF585A

Column: 41467_2019_9028_MOESM8_ESM.xlsx-gene_sets-Unnamed_384
Caption: 19 M2, and 14 M3 patients relative to normal bone marrow cells (n = **5**)  Supplementary Data 5
Genes (5): SEPHS1 SIRT1 TRIM38 TSNAX ZNF606

Column: 41467_2019_9028_MOESM8_ESM.xlsx-gene_sets-Unnamed_386
Caption: 19 M2, and 14 M3 patients relative to normal bone marrow cells (n = **5**)  Supplementary Data 5
Genes (5): SHC1 SLC12A2 TSHZ3 TTBK2 ZNF638

Column: 41467_2019_9028_MOESM8_ESM.xlsx-gene_sets-Unnamed_387
Caption: 19 M2, and 14 M3 patients relative to normal bone marrow cells (n = **5**)  Supplementary Data 5
Genes (5): SHMT2 SLC12A6 TWF2 TXK ZNF8

Column: 41467_2019_9028_MOESM8_ESM.xlsx-gene_sets-Unnamed_388
Caption: 19 M2, and 14 M3 patients relative to normal bone marrow cells (n = **5**)  Supplementary Data 5
Genes (5): SIVA1 SLC18A2 TYROBP UBAP1 ZNF93

Column: 41467_2019_9028_MOESM8_ESM.xlsx-gene_sets-Unnamed_389
Caption: 19 M2, and 14 M3 patients relative to normal bone marrow cells (n = **5**)  Supplementary Data 5
Genes (5): SKP2 SLC25A26 UBE2Q2 UBE3A ZSCAN29
